Gene lists read by software from the paper's tables and supplementary files (Rummagene). Names were converted to human gene symbols, whatever the organism studied; row order is not kept.

Genes (6): C6, C5, C2, C4A, C3, C7
Column: jcm-10-01323.nxml--Catabolite
Caption: including MMAE (C7). The structures of six catabolites were identified and are summarized in **Table 1**  Catabolites of [3H]-MMAE-polatuzumab vedotin identified in the Sprague Dawley ratsC1C2C3C4C5C6C7C8

Paper: PMC8004598
